Source: Rummagene, which extracts columns of genes from supplementary tables. Genes are given as human symbols even where the study used another organism, and not in the table's order.

Genes (236): ABCE1, ABL1, ACBD3, ACOT11, ACOT9, ACSL4, ACSL5, ACSS1, ADCK1, ADCK2, ADSS2, AK3, AKR1B10, ALAS1, AMACR, ANKRD37, ARID4B, ARMC10, ASPNAT, ASS1, ATP7B, BAD, BBC3, BCL2A1, BDH1, BID, BIK, BMF, BOLA1, BRD8, CAPRIN2, CARS2, CLIC4, CLIC5, CMPK2, COL6A1, COQ10B, COQ8A, CPT1A, CPT1B, CYB5R2, CYP1A1, CYP1B1, CYP24A1, CYP2U1, CYRIB, DDIT4, DDX21, DEPP1, DHFR2, DMD, DNAJA1, DNAJC30, DOK7, ELK3, ENOSF1, ERN1, EXD2, FBXW7, FOXO1, FOXO3B, G0S2, GCH1, GCLC, GK, GLDC, GLS, GPD2, GRPEL1, GSK3B, GTPBP3, HELB, HIP1R, HIVEP1, HK2, HKDC1, HMOX1, HSPA1B, HUWE1, ID1, IDH3A, IER3, IFIH1, IFIT3, IKBKE, ISCA2, ITCH, JARID2, KANK2, KIF5B, KMO, KRAS, KYNU, LACTB, LIG3, LPIN1, LRRK1, LYN, MACC1, MAFF, MAP1LC3B, MAPK8IP1, MCAT, MCL1, METTL4, MGME1, MIGA2, MRM1, MRPL34, MRPL39, MRPS26, MTARC1, MTERF3, MTFR1L, MTHFD2, MTNAP1, MTUS1, MUTYH, MXD1, NAIF1, NDUFAF4, NDUFV2, NFKB1, NIF3L1, NLRX1, NOC3L, NOCT, NOD2, NR4A1, NTHL1, OAS1, OSGEPL1, P4HA1, PALLD, PARS2, PC, PCCA, PDK1, PDK2, PDK4, PDPR, PEX11B, PINK1, PLA2G4A, PLEC, PMAIP1, PNPLA8, PNPT1, POLR1G, POU5F1, PPM1K, PPM1M, PPP1R15A, PPP3CC, PPTC7, PRELID2, PRELID3B, PSEN1, PTCD2, PTS, QRSL1, QTRT2, RAB32, RAB38, RAC2, RALA, RDH13, RNF144B, RPS6KB1, RPUSD3, RRM2B, RSAD2, RTL10, RTN4IP1, SACS, SAMD9L, SARM1, SGK1, SIRT3, SIRT5, SLC11A2, SLC25A10, SLC25A15, SLC25A18, SLC25A22, SLC25A25, SLC25A28, SLC25A32, SLC25A33, SLC25A37, SLC25A42, SLC29A3, SLC35F6, SLC8B1, SMURF1, SNPH, SOD2, SOX4, SP140, SPHK2, SQOR, STARD13, SUOX, TARS2, TFAP4, TGM2, THEM4, TICAM1, TIGAR, TIMM17A, TIMM21, TIMM23B, TK2, TRAF3, TRAFD1, TRAK1, TRIM39, TRMT10C, TRUB1, TRUB2, TSC22D1, TUT1, TXNRD1, UBC, UCP2, ULK1, UNG, USP15, WDR81, XAF1, XPC, XRCC3, YRDC, ZFYVE1, ZNF217, ZNFX1
Column: mbio.02019-25-s0003.xlsx-Table_S1_FC_0_5-Unnamed_1

Genes (235): ABCE1, ABL1, ACBD3, ACOT11, ACOT9, ACSL4, ACSL5, ACSS1, ADCK1, ADCK2, ADSS2, AK3, AKR1B10, ALAS1, AMACR, ANKRD37, ARID4B, ARMC10, ASPNAT, ASS1, ATP7B, BAD, BBC3, BCL2A1, BDH1, BID, BIK, BMF, BOLA1, BRD8, CAPRIN2, CARS2, CLIC4, CLIC5, CMPK2, COL6A1, COQ10B, COQ8A, CPT1A, CPT1B, CYB5R2, CYP1A1, CYP1B1, CYP24A1, CYP2U1, CYRIB, DDIT4, DDX21, DEPP1, DHFR2, DMD, DNAJA1, DNAJC30, DOK7, ELK3, ENOSF1, ERN1, EXD2, FBXW7, FOXO1, FOXO3B, G0S2, GCH1, GCLC, GK, GLDC, GLS, GPD2, GRPEL1, GSK3B, GTPBP3, HELB, HIP1R, HIVEP1, HK2, HKDC1, HMOX1, HSPA1B, HUWE1, IDH3A, IER3, IFIH1, IFIT3, IKBKE, ISCA2, ITCH, JARID2, KANK2, KIF5B, KMO, KRAS, KYNU, LACTB, LIG3, LPIN1, LRRK1, LYN, MACC1, MAFF, MAP1LC3B, MAPK8IP1, MCAT, MCL1, METTL4, MGME1, MIGA2, MRM1, MRPL34, MRPL39, MRPS26, MTARC1, MTERF3, MTFR1L, MTHFD2, MTNAP1, MTUS1, MUTYH, MXD1, NAIF1, NDUFAF4, NDUFV2, NFKB1, NIF3L1, NLRX1, NOC3L, NOCT, NOD2, NR4A1, NTHL1, OAS1, OSGEPL1, P4HA1, PALLD, PARS2, PC, PCCA, PDK1, PDK2, PDK4, PDPR, PEX11B, PINK1, PLA2G4A, PLEC, PMAIP1, PNPLA8, PNPT1, POLR1G, POU5F1, PPM1K, PPM1M, PPP1R15A, PPP3CC, PPTC7, PRELID2, PRELID3B, PSEN1, PTCD2, PTS, QRSL1, QTRT2, RAB32, RAB38, RAC2, RALA, RDH13, RNF144B, RPS6KB1, RPUSD3, RRM2B, RSAD2, RTL10, RTN4IP1, SACS, SAMD9L, SARM1, SGK1, SIRT3, SIRT5, SLC11A2, SLC25A10, SLC25A15, SLC25A18, SLC25A22, SLC25A25, SLC25A28, SLC25A32, SLC25A33, SLC25A37, SLC25A42, SLC29A3, SLC35F6, SLC8B1, SMURF1, SNPH, SOD2, SOX4, SP140, SPHK2, SQOR, STARD13, SUOX, TARS2, TFAP4, TGM2, THEM4, TICAM1, TIGAR, TIMM17A, TIMM21, TIMM23B, TK2, TRAF3, TRAFD1, TRAK1, TRIM39, TRMT10C, TRUB1, TRUB2, TSC22D1, TUT1, TXNRD1, UBC, UCP2, ULK1, UNG, USP15, WDR81, XAF1, XPC, XRCC3, YRDC, ZFYVE1, ZNF217, ZNFX1
Column: mbio.02019-25-s0003.xlsx-Table_S1_FC_0_5-Unnamed_8

Genes (83): ACSL5, ACSS1, AKR1B10, ALAS1, AMACR, ANKRD37, ASPNAT, BBC3, BCL2A1, BIK, BMF, BOLA1, CAPRIN2, CLIC4, CLIC5, CMPK2, COQ10B, CYP1A1, CYP1B1, CYP24A1, DDIT4, DEPP1, DHFR2, ELK3, ERN1, FOXO1, G0S2, GCH1, GCLC, GK, GLDC, HELB, HK2, HMOX1, ID1, IER3, IFIH1, IFIT3, IKBKE, KANK2, KMO, KYNU, LPIN1, LYN, MACC1, MAFF, MCL1, MTUS1, MXD1, NFKB1, NLRX1, NOCT, NOD2, NR4A1, OAS1, OSGEPL1, PARS2, PDK1, PMAIP1, PNPLA8, POU5F1, PPP1R15A, PPTC7, RNF144B, RSAD2, SAMD9L, SARM1, SLC25A18, SLC25A25, SLC25A37, SLC25A42, SLC29A3, SLC8B1, SNPH, SOD2, SOX4, TFAP4, TICAM1, TIMM23B, TSC22D1, TXNRD1, WDR81, XAF1
Column: mbio.02019-25-s0003.xlsx-Table_S1_FC_1-Unnamed_1

Genes (82): ACSL5, ACSS1, AKR1B10, ALAS1, AMACR, ANKRD37, ASPNAT, BBC3, BCL2A1, BIK, BMF, BOLA1, CAPRIN2, CLIC4, CLIC5, CMPK2, COQ10B, CYP1A1, CYP1B1, CYP24A1, DDIT4, DEPP1, DHFR2, ELK3, ERN1, FOXO1, G0S2, GCH1, GCLC, GK, GLDC, HELB, HK2, HMOX1, IER3, IFIH1, IFIT3, IKBKE, KANK2, KMO, KYNU, LPIN1, LYN, MACC1, MAFF, MCL1, MTUS1, MXD1, NFKB1, NLRX1, NOCT, NOD2, NR4A1, OAS1, OSGEPL1, PARS2, PDK1, PMAIP1, PNPLA8, POU5F1, PPP1R15A, PPTC7, RNF144B, RSAD2, SAMD9L, SARM1, SLC25A18, SLC25A25, SLC25A37, SLC25A42, SLC29A3, SLC8B1, SNPH, SOD2, SOX4, TFAP4, TICAM1, TIMM23B, TSC22D1, TXNRD1, WDR81, XAF1
Column: mbio.02019-25-s0003.xlsx-Table_S1_FC_1-Unnamed_8

Paper: PMC12691681
